Gene lists read by software from the paper's tables and supplementary files (Rummagene). Names were converted to human gene symbols, whatever the organism studied; row order is not kept.

Genes (9): C5, C4A, C2, DIO2, TBXT, C6, C3, MAB21L3, ACKR2
Column: CP-OLF-D6CP02625G-s002.pdf-185-Unnamed_0

Paper: PMC13580204
